Paper: PMC12806474
Source: Rummagene, which extracts columns of genes from supplementary tables. Genes are given as human symbols even where the study used another organism, and not in the table's order.

Column: IMO2-1-e14.nxml-Table_1-Variables; IMO2-1-e14-s001.docx-2-Variables; IMO2-1-e14-s001.docx-3-Variables
Genes (6): C2, C3, C4A, CCL11, CXCL10, CXCL11

Column: IMO2-1-e14.nxml-Table_2-Variables
Genes (5): C2, C3, C4A, CXCL10, CXCL11

Column: IMO2-1-e14.nxml-Table_3-Variables
Genes (11): ARTN, C12orf57, C2, C3, C4A, C5, C6, C7, C9, CXCL5, GDNF

Column: IMO2-1-e14.nxml-Table_5-Characteristics
Genes (6): ARTN, CCL11, CXCL10, CXCL11, TNFSF14, VEGFA

Column: IMO2-1-e14.nxml-Table_6-Characteristics
Genes (21): AXIN1, CCL11, CCL28, CCL3, CCL4, CX3CL1, CXCL10, CXCL11, CXCL6, CXCL8, DNER, GDNF, HGF, IL2, IL6, IL7, LIF, OSM, TNFSF12, TNFSF14, VEGFA

Column: IMO2-1-e14-s001.docx-1-Inflammatory_protein
Genes (32): ARTN, AXIN1, CCL11, CCL19, CCL28, CCL3, CCL4, CD40, CX3CL1, CXCL10, CXCL11, CXCL5, CXCL6, CXCL8, CXCL9, DNER, GDNF, HGF, IFNG, IL12B, IL2, IL6, IL7, LIF, MMP1, NGF, OSM, TGFA, TNF, TNFSF12, TNFSF14, VEGFA

Column: IMO2-1-e14-s001.docx-4-Variables; IMO2-1-e14-s001.docx-5-Variables
Genes (6): C2, C3, C4A, CXCL10, CXCL11, TGFA

Column: IMO2-1-e14-s001.docx-6-Variables; IMO2-1-e14-s001.docx-7-Variables
Genes (7): ARTN, C12orf57, C2, C7, C9, CXCL5, GDNF
